Source: Rummagene, which extracts columns of genes from supplementary tables. Genes are given as human symbols even where the study used another organism, and not in the table's order.

Genes (277): A4GALT ACKR3 ADAM23 ADGRE2 AGAP4 AHRR ALDH1A2 ANKRD55 ANPEP APOL4 AQP9 ARRDC2 ARRDC3 ATP8B4 B3GNT5 BATF3 BCAR3 BCL2L14 BSCL2 C13orf46 C14orf132 C16orf54 C1QTNF6 C1orf162 C1orf54 C5AR1 CACNA1I CCL4 CCL4L2 CCR1 CCR9 CD160 CD180 CD1E CD244 CD274 CD276 CD300LB CD40LG CD93 CDC25A CDCA5 CDT1 CHI3L1 CHST15 CILP2 CLC CLIC3 CLSPN CMPK2 CPT1A CRIP1 CSF2 CTSL CXCL10 CXCL11 CXCL13 CXCL5 CXCR4 CXXC5 CYP27A1 DAB2 DACH1 DBH DPEP2 DPYSL3 DRC2 DSC1 EEF1AKMT3 ELFN2 ENC1 EPHA4 ERVH48-1 ETV7 FABP4 FAM20C FAM24B FASLG FBN1 FBP1 FBXO6 FCER1G FCGR2A FCGR2B FCRL6 FCRLB FGF9 FGR FMN1 FOSL2 FUT7 FXYD7 FZD1 GABBR1 GBP5 GBP6 GCNT4 GDPD3 GIMAP2 GNAO1 GOLGA8B GPA33 GPC4 GPNMB GPR25 GREM1 GVQW3 GZMA GZMH HCAR1 HKDC1 HMOX1 HRH1 HSD17B11 ICA1 IER5L IFI44L IFI6 IFNG IGSF6 IL10 IL12B IL12RB2 IL13 IL21 IL26 IL3RA IL4 IL7R IRAK3 IRF8 ITGA5 ITGAX ITGB3 JMJD7-PLA2G4B JUN KCNK13 KCNMB4 KIAA1671 KIF19 KIFC1 KLF2 KLHL24 KLRB1 KRT2 LAG3 LAIR1 LASP1NB LDLRAD4 LGALS14 LGALS9 LIF LILRA2 LILRB4 LMNA LPL LRRC25 LTB4R MACROH2A2 MAD1L1 MAFB MAML3 MCEMP1 MCM10 MELK MEX3B MGST1 MITF MME MMP1 MMP14 MMP19 MMP9 MOB3B MPP7 MRAS MRC1 MS4A6A MSR1 MX1 MYBL2 MYOF NHSL2 NKD1 NOG NPTX1 NRP1 NTN4 OAS1 OCM OLFM2 OPRL1 OTOF PALLD PANK1 PBX1 PBX4 PDK4 PHACTR1 PIK3IP1 PIK3R6 PKMYT1 PLA2G7 PLAT PLIN2 PLXDC1 PLXDC2 PMEPA1 PRKG2 PRSS23 PTGDR2 PTGER4 PTGS1 RAD54L RAMP1 RASAL2 RASGRP2 RIN2 S1PR5 SCML1 SCML4 SDC2 SEC31B SEMA5A SERPINB2 SERPINE1 SH3RF3 SHCBP1 SIAH3 SIRPA SKIL SLC11A1 SLC1A1 SLC2A11 SLCO2B1 SMOX SNAI3 SPP1 ST14 ST6GALNAC2 SULT1B1 SYK SYNM TAGAP TBKBP1 TBX19 TBX21 TFPI TGIF1 THBD THBS1 TIFAB TLE1 TM4SF1 TMEM119 TNFRSF13C TNFSF10 TNFSF15 TSC22D3 TXNIP UHRF1 USP18 VSIG1 WNT7A XAF1 XCL1 YPEL1 YPEL2 YPEL4 ZBED2 ZBP1 ZCCHC18 ZFP36L2 ZNF135 ZNF667 ZNF697 ZNF704
Column: mmc2.xlsx-Activated_TB-pe_vs_Activated-row_names; mmc2.xlsx-Activated_TB-pe_vs_Activated-gene_name

Genes (276): A4GALT ACKR3 ADAM23 ADGRE2 AGAP4 ALDH1A2 ANKRD55 ANPEP APOL4 AQP9 ARRDC2 ARRDC3 ATP8B4 B3GNT5 BATF3 BCAR3 BCL2L14 BSCL2 C13orf46 C14orf132 C16orf54 C1QTNF6 C1orf162 C1orf54 C5AR1 CACNA1I CCL4 CCL4L2 CCR1 CCR9 CD160 CD180 CD1E CD244 CD274 CD276 CD300LB CD40LG CD93 CDC25A CDCA5 CDT1 CHI3L1 CHST15 CILP2 CLC CLIC3 CLSPN CMPK2 CPT1A CRIP1 CSF2 CTSL CXCL10 CXCL11 CXCL13 CXCL5 CXCR4 CXXC5 CYP27A1 DAB2 DACH1 DBH DPEP2 DPYSL3 DRC2 DSC1 EEF1AKMT3 ELFN2 ENC1 EPHA4 ERVH48-1 ETV7 FABP4 FAM20C FAM24B FASLG FBN1 FBP1 FBXO6 FCER1G FCGR2A FCGR2B FCRL6 FCRLB FGF9 FGR FMN1 FOSL2 FUT7 FXYD7 FZD1 GABBR1 GBP5 GBP6 GCNT4 GDPD3 GIMAP2 GNAO1 GOLGA8B GPA33 GPC4 GPNMB GPR25 GREM1 GVQW3 GZMA GZMH HCAR1 HKDC1 HMOX1 HRH1 HSD17B11 ICA1 IER5L IFI44L IFI6 IFNG IGSF6 IL10 IL12B IL12RB2 IL13 IL21 IL26 IL3RA IL4 IL7R IRAK3 IRF8 ITGA5 ITGAX ITGB3 JMJD7-PLA2G4B JUN KCNK13 KCNMB4 KIAA1671 KIF19 KIFC1 KLF2 KLHL24 KLRB1 KRT2 LAG3 LAIR1 LASP1NB LDLRAD4 LGALS14 LGALS9 LIF LILRA2 LILRB4 LMNA LPL LRRC25 LTB4R MACROH2A2 MAD1L1 MAFB MAML3 MCEMP1 MCM10 MELK MEX3B MGST1 MITF MME MMP1 MMP14 MMP19 MMP9 MOB3B MPP7 MRAS MRC1 MS4A6A MSR1 MX1 MYBL2 MYOF NHSL2 NKD1 NOG NPTX1 NRP1 NTN4 OAS1 OCM OLFM2 OPRL1 OTOF PALLD PANK1 PBX1 PBX4 PDK4 PHACTR1 PIK3IP1 PIK3R6 PKMYT1 PLA2G7 PLAT PLIN2 PLXDC1 PLXDC2 PMEPA1 PRKG2 PRSS23 PTGDR2 PTGER4 PTGS1 RAD54L RAMP1 RASAL2 RASGRP2 RIN2 S1PR5 SCML1 SCML4 SDC2 SEC31B SEMA5A SERPINB2 SERPINE1 SH3RF3 SHCBP1 SIAH3 SIRPA SKIL SLC11A1 SLC1A1 SLC2A11 SLCO2B1 SMOX SNAI3 SPP1 ST14 ST6GALNAC2 SULT1B1 SYK SYNM TAGAP TBKBP1 TBX19 TBX21 TFPI TGIF1 THBD THBS1 TIFAB TLE1 TM4SF1 TMEM119 TNFRSF13C TNFSF10 TNFSF15 TSC22D3 TXNIP UHRF1 USP18 VSIG1 WNT7A XAF1 XCL1 YPEL1 YPEL2 YPEL4 ZBED2 ZBP1 ZCCHC18 ZFP36L2 ZNF135 ZNF667 ZNF697 ZNF704
Column: mmc2.xlsx-Activated_TB-pe_vs_Activated-gene_id

Paper: PMC11269811 (part 3 of 3)
